Source: Rummagene, which extracts columns of genes from supplementary tables. Genes are given as human symbols even where the study used another organism, and not in the table's order.

Genes (5): ACYP2, COMT, LRP2, SOD2, TPMT
Column: 41598_2019_Article_40138.nxml--Gene
Caption: We identified 8 different SNPs from 5 different genes (including rs46681**2**)  Summary of all ototoxic associations from repeated studies, listed from the greatest OR to the smallestACYP2LRP2TPMTSOD2COMT

Paper: PMC6401165
